Source: Rummagene, which extracts columns of genes from supplementary tables. Genes are given as human symbols even where the study used another organism, and not in the table's order.

Genes (108): ASCL1, BHLHE22, CEBPA, CEBPB, CEBPD, CEBPE, CREB1, CTCF, E2F1, E2F3, E2F4, E2F6, EBF1, EGR1, EHF, ELF1, ELF5, ELK1, ELK3, ELK4, ERF, ERG, ESRRA, ETS1, ETV1, ETV2, ETV3, ETV4, ETV5, ETV6, FEV, FLI1, FOXC1, FOXD2, FOXL1, FOXO3, FOXP3, GABPA, GATA2, GATA3, GATA5, GCM1, HIC2, HIF1A, HINFP, HLF, HMBOX1, HOXA10, HSF4, ID4, IRF5, KLF5, LHX9, MEIS1, MEIS2, MEIS3, MEOX2, MSC, MYB, MZF1, NEUROD1, NEUROD2, NFAT5, NFATC1, NFATC2, NFATC3, NFIC, NFIX, NHLH1, NKX2-3, NKX2-8, NR1H4, NR2F2, NR3C1, NR4A1, NR4A2, NRL, OLIG3, PRDM1, RBPJ, RFX5, RHOXF1, RUNX2, SMAD3, SNAI2, SOX10, SOX15, SOX9, SP1, SP2, SPDEF, SPI1, SPIB, SREBF1, SREBF2, SRY, TCF3, TCF4, TEAD1, TEAD3, TFAP2A, TFAP2C, TFDP1, THAP1, VDR, VENTX, ZEB1, ZNF354C
Column: peerj-08-10289-s002.xlsx-putative_TFBS_in_JASPAR-Information_on_putative_TFBS_in_JASPAR_which_was_used_to_analyse_the_core_regions_of_enhancers
Caption: Putative transcription factors binding sites (TFBSs) of tnni1b-ECR183 in PROMO and JASPAR  Click here for additional data file

Paper: PMC7648457
